Gene lists read by software from the paper's tables and supplementary files (Rummagene). Names were converted to human gene symbols, whatever the organism studied; row order is not kept.

Genes (1947): AAAS, AARS1, AARS2, AASS, ABAT, ABCA1, ABCA12, ABCA3, ABCA4, ABCB11, ABCB4, ABCB6, ABCC2, ABCC6, ABCC8, ABCC9, ABCD4, ABCG5, ABCG8, ABHD12, ABHD5, ACAD9, ACADM, ACADS, ACADSB, ACADVL, ACAN, ACAT1, ACE, ACO2, ACOX1, ACP5, ACTA2, ACTB, ACTC1, ACTG1, ACTG2, ACTN1, ACTN2, ACTN4, ACVR1, ACVRL1, ACY1, ADA2, ADAM10, ADAMTS10, ADAMTS13, ADAMTS18, ADAMTSL2, ADAR, ADAT3, ADCY5, ADCY6, ADGRE2, ADGRG1, ADGRG6, ADK, ADSL, AFF4, AFG3L2, AGA, AGBL1, AGK, AGL, AGPAT2, AGPS, AGT, AGTR1, AGXT, AHCY, AHI1, AICDA, AIP, AIPL1, AK1, AK2, AKR1C2, AKR1D1, AKT2, AKT3, ALAD, ALDH18A1, ALDH1A3, ALDH3A2, ALDH4A1, ALDH5A1, ALDH6A1, ALDH7A1, ALDOA, ALDOB, ALG1, ALG11, ALG2, ALG3, ALG6, ALOX12B, ALOXE3, ALPL, ALS2, ALX3, ALX4, AMACR, AMN, AMPD1, AMPD2, AMT, ANGPTL3, ANK2, ANK3, ANKH, ANKRD11, ANKS6, ANLN, ANO10, ANO3, ANO5, ANTXR1, ANTXR2, AP2S1, AP3B1, AP4E1, AP4M1, APC, APOB, APOC2, APOE, APP, APPL1, APRT, APTX, AQP5, AR, ARFGEF2, ARG1, ARID1A, ARL13B, ARL6, ARSA, ARSB, ASAH1, ASCL1, ASL, ASNS, ASPA, ASPH, ASPM, ASS1, ATCAY, ATF6, ATIC, ATL1, ATL3, ATM, ATOH7, ATP13A2, ATP1A2, ATP1A3, ATP2A1, ATP2A2, ATP2C1, ATP5F1A, ATP7B, ATP8A2, ATP8B1, ATPAF2, ATR, AUH, AURKC, AVP, B2M, B3GALT6, B3GAT3, B3GLCT, B4GALT7, B4GAT1, BAG3, BANF1, BAP1, BARD1, BBS10, BBS12, BBS2, BBS4, BBS5, BBS7, BBS9, BCKDHA, BCKDHB, BCO1, BCS1L, BDNF, BEST1, BFSP2, BHLHA9, BICD2, BIN1, BLK, BLM, BMP1, BMP4, BMPER, BMPR1A, BMPR1B, BMPR2, BPNT2, BRAF, BRAT1, BRCA2, BRF1, BRIP1, BSCL2, BSND, BTD, BUB1B, C12orf57, C19orf12, C1QA, C1QB, C1QC, C2CD3, C3, CA12, CA2, CA4, CA5A, CA8, CABP4, CACNA1A, CACNA1B, CACNA1D, CACNA1S, CALM1, CALM2, CALR3, CAMTA1, CANT1, CAPN3, CAPN5, CARD11, CARD14, CARD9, CASP10, CASP8, CASQ1, CASQ2, CASR, CAV3, CBL, CBS, CBX2, CC2D2A, CCBE1, CCDC88C, CCM2, CCN6, CCND2, CCT5, CD247, CD27, CD36, CD3G, CD40, CD59, CD79B, CD8A, CD96, CDAN1, CDC6, CDC73, CDH1, CDH23, CDH3, CDIN1, CDK6, CDKN1B, CDKN1C, CDKN2A, CDT1, CEACAM16, CEBPA, CENPE, CEP120, CEP152, CEP164, CEP290, CEP83, CERS1, CETP, CFAP418, CFC1, CFD, CFH, CFI, CFL2, CFTR, CHAT, CHCHD10, CHD2, CHD7, CHEK2, CHIT1, CHMP2B, CHRNA1, CHRNA2, CHRNA4, CHRNB1, CHRND, CHRNE, CHRNG, CHST14, CHST3, CHST6, CHST8, CHSY1, CIB2, CIITA, CILK1, CISD2, CKAP2L, CLCF1, CLCN1, CLCN2, CLCNKB, CLDN14, CLDN16, CLDN19, CLMP, CLN3, CLN5, CLN6, CLN8, CLPB, CLPP, CLRN1, CNGA3, CNGB1, CNGB3, CNNM2, CNNM4, CNTNAP1, COA5, COA6, COASY, COCH, COG4, COG6, COL10A1, COL11A1, COL11A2, COL17A1, COL18A1, COL1A1, COL1A2, COL27A1, COL2A1, COL3A1, COL4A1, COL4A2, COL4A3, COL4A4, COL5A1, COL5A2, COL6A3, COL7A1, COLEC11, COLQ, COMP, COPA, COQ2, COQ4, COQ6, COQ8A, COQ8B, CORO1A, COX4I2, CP, CPA6, CPAP, CPLANE1, CPN1, CPOX, CPS1, CPT1A, CPT1C, CPT2, CRADD, CRB1, CRB2, CRBN, CREBBP, CRLF1, CRPPA, CRTAP, CRX, CRYAA, CRYAB, CRYGC, CRYGD, CRYGS, CRYM, CSF1R, CSF2RB, CSNK1D, CSRP3, CST3, CSTB, CTC1, CTH, CTLA4, CTNNA1, CTNNA3, CTNNB1, CTNS, CTRC, CTSA, CTSC, CTSD, CTSF, CTSK, CUBN, CUL7, CXCR4, CYBA, CYC1, CYCS, CYLD, CYP11B1, CYP11B2, CYP17A1, CYP1B1, CYP21A2, CYP24A1, CYP26C1, CYP27A1, CYP27B1, CYP2C9, CYP2R1, CYP2U1, CYP4F22, CYP4V2, CYP7B1, D2HGDH, DAG1, DARS1, DARS2, DBH, DBT, DCAF8, DCC, DCDC2, DCHS1, DCLRE1C, DCTN1, DDB2, DDC, DDHD2, DDOST, DDR2, DDX11, DDX59, DEAF1, DEPDC5, DES, DGAT1, DGUOK, DHCR24, DHCR7, DHDDS, DHFR, DHODH, DHTKD1, DIABLO, DICER1, DIS3L2, DISC1, DLAT, DLD, DLL3, DLX3, DLX5, DMGDH, DMP1, DNAAF11, DNAAF5, DNAH11, DNAI1, DNAJB2, DNAJB6, DNAJC5, DNASE1, DNM1, DNM1L, DNM2, DNMT1, DNMT3A, DNMT3B, DOCK2, DOCK6, DOCK8, DOK7, DOLK, DPAGT1, DPM1, DPM2, DPY19L2, DPYD, DPYS, DRAM2, DSE, DSG2, DSG4, DSP, DSPP, DTNA, DUOX2, DUSP6, DYM, DYNC1H1, DYNC2I1, DYNC2I2, DYRK1A, DYRK1B, DYSF, EARS2, ECEL1, ECHS1, ECM1, EDAR, EDARADD, EDN1, EDNRA, EEF1A2, EEF2, EFEMP1, EFEMP2, EFHC1, EFTUD2, EGFR, EGLN1, EGR2, EHHADH, EHMT1, EIF2AK3, EIF2AK4, EIF2B1, EIF2B2, EIF2B3, EIF2B4, EIF2B5, EIF4A3, ELAC2, ELANE, ELMOD3, ELN, ELOVL4, ELOVL5, ELP1, EMG1, EMP2, ENG, ENO3, ENPP1, EOGT, EPCAM, EPG5, EPHA2, EPM2A, EPX, ERBB4, ERCC1, ERCC2, ERCC3, ERCC4, ERCC5, ERCC6, ERCC8, ERF, ERMARD, ESCO2, ESR1, ESRRB, ETFA, ETFB, ETFDH, ETHE1, ETV6, EVC, EVC2, EXOSC3, EXOSC8, EXT1, EXT2, EYA1, EZH2, F10, F12, F13A1, F13B, F2, F5, F7, F9, FA2H, FADD, FAH, FAM111A, FAM111B, FAM20A, FAM20C, FAN1, FANCA, FANCC, FANCD2, FAR1, FARS2, FAS, FASLG, FAT4, FBLN5, FBN1, FBN2, FBP1, FBXL4, FBXO38, FBXO7, FCGR3A, FECH, FERMT1, FERMT3, FGA, FGB, FGD4, FGF10, FGF14, FGF17, FGF23, FGF3, FGF5, FGF9, FGFR1, FGFR2, FGFR3, FH, FIG4, FKBP10, FKRP, FKTN, FLCN, FLNB, FLNC, FLRT3, FLT4, FLVCR1, FLVCR2, FMO3, FN1, FOLR1, FOXC1, FOXC2, FOXE1, FOXI1, FOXL2, FOXP1, FOXP2, FRAS1, FREM1, FREM2, FSHB, FSHR, FTCD, FTL, FTO, FUCA1, FUS, FXYD2, FYCO1, FZD4, FZD6, G6PC1, G6PC3, G6PD, GAA, GABRA1, GABRG2, GAD1, GALC, GALE, GALK1, GALNS, GALNT3, GALT, GAMT, GAN, GATA2, GATA3, GATA4, GATA6, GATAD1, GATM, GBA1, GBA2, GBE1, GCDH, GCGR, GCH1, GCK, GCLC, GCM2, GCNT2, GDAP1, GDF1, GDF2, GDF5, GDF6, GDNF, GFAP, GFM1, GFPT1, GGCX, GH1, GHR, GIPC3, GJA1, GJA3, GJA5, GJA8, GJB2, GJB3, GJB6, GJC2, GLB1, GLDC, GLE1, GLI2, GLI3, GLUD1, GLUL, GLYCTK, GM2A, GMPPA, GMPPB, GNA11, GNAI3, GNAL, GNAO1, GNAS, GNAT1, GNB4, GNE, GNMT, GNPAT, GNPTAB, GNPTG, GNRHR, GNS, GOSR2, GP1BA, GP1BB, GP6, GP9, GPD2, GPI, GPIHBP1, GPR179, GPT2, GRHL2, GRHPR, GRIN2A, GRIN2B, GRM6, GRN, GRXCR1, GSN, GSS, GTPBP3, GUCA1A, GUCY2C, GUCY2D, GUSB, GYG1, GYS2, H6PD, HADH, HADHB, HAL, HARS1, HARS2, HAX1, HBA1, HBA2, HBB, HBG2, HCN1, HCN4, HCRT, HEPACAM, HERC2, HEXA, HEXB, HFE, HFM1, HGD, HGSNAT, HIBCH, HINT1, HK1, HLCS, HMBS, HMGCL, HMX1, HNF1A, HNF1B, HNF4A, HNRNPA1, HNRNPDL, HOXA13, HOXB1, HOXD10, HOXD13, HPCA, HPD, HPGD, HPS1, HPSE2, HR, HRG, HSD11B1, HSD11B2, HSD17B3, HSD17B4, HSD3B2, HSD3B7, HSF4, HSPB1, HSPB3, HSPB8, HSPD1, HSPG2, HTRA1, HYAL1, HYCC1, IARS2, IBA57, IDUA, IER3IP1, IFIH1, IFITM5, IFNGR1, IFNGR2, IFT122, IFT140, IFT172, IFT27, IFT43, IFT80, IGF1, IGHMBP2, IGLL1, IHH, IL11RA, IL12RB1, IL21, IL21R, IL2RA, IL36RN, IL7R, ILDR1, IMPDH1, IMPG1, IMPG2, INF2, INPP5E, INPPL1, INS, INSL3, INSR, INVS, IRF6, IRF7, IRF8, IRS1, IRX5, ISCU, ITGA2B, ITGA3, ITGA6, ITGA8, ITGB2, ITGB3, ITGB4, ITGB6, ITK, ITM2B, ITPR1, ITPR2, IVD, IYD, JAG1, JAGN1, JAK3, JAM3, JPH2, JUP, KANK2, KARS1, KATNB1, KBTBD13, KCNA1, KCNA2, KCNA5, KCNB1, KCNC1, KCNC3, KCND3, KCNE1, KCNE2, KCNH1, KCNH2, KCNJ1, KCNJ10, KCNJ11, KCNJ13, KCNJ2, KCNJ5, KCNJ6, KCNK3, KCNMA1, KCNQ1, KCNQ2, KCNQ3, KCNQ4, KCNT1, KCNV2, KCTD1, KCTD17, KCTD7, KDR, KERA, KHDC3L, KHK, KIAA0586, KIF11, KIF1A, KIF1B, KIF1C, KIF21A, KIF22, KIF2A, KIF5A, KIF5C, KIF7, KISS1, KISS1R, KIT, KITLG, KLF1, KLHL10, KLHL41, KLHL7, KLKB1, KMT2A, KMT2D, KRAS, KRIT1, KRT1, KRT10, KRT12, KRT13, KRT14, KRT16, KRT17, KRT2, KRT3, KRT4, KRT5, KRT6C, KRT71, KRT74, KRT81, KRT83, KRT85, KRT86, KRT9, KYNU, L2HGDH, LAMA2, LAMA3, LAMA4, LAMB2, LAMB3, LARGE1, LARS1, LARS2, LBR, LCAT, LCK, LCT, LDB3, LDLR, LEMD2, LEP, LGI1, LHB, LHCGR, LHFPL5, LHX3, LHX4, LIAS, LIFR, LIM2, LIPA, LIPC, LIPT1, LITAF, LMAN1, LMNA, LMNB2, LMX1B, LONP1, LPAR6, LPL, LRBA, LRIT3, LRMDA, LRP2, LRP4, LRP5, LRP6, LRPPRC, LRRK2, LRTOMT, LSS, LTBP2, LTBP4, LYRM4, LYRM7, LYST, LYZ, LZTR1, MAF, MAFB, MAK, MALT1, MAN1B1, MANBA, MAP3K1, MAPK8IP1, MAPT, MARS2, MASP2, MASTL, MATN3, MATR3, MAX, MBL2, MC2R, MCCC1, MCCC2, MCEE, MCM8, MCOLN1, MCPH1, MED13L, MED17, MED23, MED25, MEF2C, MEFV, MEGF10, MEGF8, MEN1, MERTK, MFAP5, MFN2, MFRP, MFSD8, MGAT2, MGME1, MIB1, MINPP1, MITF, MKKS, MKS1, MLC1, MLH1, MLPH, MLYCD, MMAA, MMAB, MMACHC, MMP13, MMP2, MMP20, MMUT, MNX1, MOCS1, MOCS2, MOG, MOGS, MPC1, MPDU1, MPI, MPL, MPLKIP, MPO, MPV17, MPZ, MRAP, MRE11, MRPL3, MRPS22, MSH2, MSH6, MSR1, MSRB3, MSX1, MSX2, MTFMT, MTHFR, MTO1, MTPAP, MTR, MTRR, MTTP, MUSK, MVK, MXI1, MYBPC3, MYCN, MYF6, MYH11, MYH14, MYH3, MYH7, MYH9, MYLK, MYO15A, MYO1E, MYO5B, MYO6, MYO7A, MYOC, MYOT, MYOZ2, MYPN, NAGA, NAGLU, NAGS, NALCN, NANOS1, NANS, NARS2, NBAS, NBEAL2, NCF1, NCF2, NCF4, NCSTN, NDST1, NEB, NEFL, NEK9, NEU1, NEUROD1, NEUROG3, NEXN, NF1, NF2, NFIX, NFKB2, NFKBIA, NFU1, NGF, NHERF1, NHLRC1, NIN, NIPA1, NIPAL4, NIPBL, NKX2-1, NKX2-5, NKX3-2, NLRC4, NLRP1, NLRP3, NLRP7, NMNAT1, NNT, NOBOX, NOD2, NODAL, NOG, NOL3, NOP10, NOTCH1, NOTCH2, NOTCH3, NPC1, NPC2, NPHP1, NPHP3, NPHP4, NPHS1, NPHS2, NPPA, NPR2, NR2E3, NR2F1, NR2F2, NR3C1, NR3C2, NR5A1, NRAS, NRL, NSD1, NSUN2, NT5C3A, NT5E, NTRK1, NUP155, NUP62, OAT, OCA2, OCLN, OPA1, OPA3, OPLAH, OPN1SW, ORAI1, ORC1, ORC6, OSMR, OTOA, OTOF, OTOG, OTX2, P2RX2, P2RY12, P3H2, P4HB, PABPN1, PACS1, PAH, PALB2, PAM16, PANK2, PAPSS2, PARK7, PARN, PAX1, PAX2, PAX3, PAX4, PAX6, PAX8, PAX9, PC, PCBD1, PCCA, PCCB, PCDH15, PCNA, PDE3A, PDE4D, PDE6B, PDE6C, PDGFB, PDGFRB, PDHX, PDSS1, PDSS2, PDX1, PDYN, PEPD, PER2, PEX1, PEX10, PEX2, PEX5, PEX7, PFKM, PGAM2, PGAP2, PGAP3, PGM1, PGM3, PHC1, PHGDH, PHKB, PHKG2, PHOX2A, PHYH, PIEZO1, PIEZO2, PIGL, PIGN, PIGO, PIGT, PIGV, PIGW, PIK3CD, PIK3R1, PIK3R2, PIK3R5, PIKFYVE, PINK1, PIP5K1C, PITPNM3, PITX1, PITX2, PJVK, PKD1, PKHD1, PKLR, PLA2G6, PLCE1, PLCG2, PLEC, PLEKHG5, PLG, PLN, PLOD1, PLOD2, PLOD3, PMM2, PMP22, PMPCA, PMS2, PNKD, PNKP, PNP, PNPLA2, PNPLA6, PNPO, PNPT1, POC1A, POC1B, POGLUT1, POLG, POLG2, POLH, POLR1A, POLR1C, POLR1D, POLR3A, POLR3B, POMGNT1, POMGNT2, POMK, POMT1, POMT2, POR, POU4F3, PPARG, PPIB, PPOX, PPP2R1A, PPP2R1B, PPP2R5D, PPT1, PRDM16, PRDM5, PRF1, PRICKLE1, PRIMPOL, PRKACG, PRKAG2, PRKAR1A, PRKCG, PRKCSH, PRKDC, PRKG1, PRKN, PRKRA, PRLR, PRNP, PROC, PRODH, PROK2, PROKR2, PROP1, PROS1, PRPF3, PRPF31, PRPF4, PRPF6, PRPF8, PRPH2, PRRT2, PRSS1, PRSS56, PRX, PSAP, PSAT1, PSEN1, PSEN2, PSMB8, PSPH, PSTPIP1, PTCH1, PTCH2, PTDSS1, PTEN, PTH, PTH1R, PTHLH, PTPN11, PTS, PUF60, PURA, PUS1, PXDN, PYCR1, PYCR2, PYGL, PYGM, QDPR, RAB18, RAB27A, RAB33B, RAB3GAP1, RAB3GAP2, RAB7A, RAD21, RAD51, RAD51C, RAD54L, RAF1, RAG1, RAG2, RAPSN, RARB, RARS1, RARS2, RASA1, RASGRP2, RAX, RAX2, RBBP8, RBCK1, RBM20, RBM28, RBP3, RBP4, RBPJ, RDH12, RDX, RECQL4, REEP1, RELN, REN, RET, RFT1, RFX5, RFX6, RFXANK, RHAG, RHBDF2, RIGI, RIPK4, RIT1, RMND1, RNASEH2A, RNASEH2B, RNASEH2C, RNASEL, RNASET2, RNF125, RNF170, RNF216, ROBO3, ROR2, RP1L1, RP9, RPE65, RPGRIP1L, RPIA, RPL21, RPS19, RPS26, RPS28, RPS29, RPSA, RRM2B, RSPH1, RSPO4, RTEL1, RTN2, RTTN, RUNX1, RUNX2, RXYLT1, RYR1, RYR2, S1PR2, SACS, SALL1, SALL4, SAMD9, SAMD9L, SAMHD1, SAR1B, SARDH, SARS2, SASS6, SATB2, SBDS, SBF1, SC5D, SCARF2, SCN10A, SCN11A, SCN1A, SCN1B, SCN2A, SCN2B, SCN3B, SCN4A, SCN4B, SCN5A, SCN8A, SCN9A, SCNN1A, SCNN1B, SCNN1G, SCO2, SDHA, SDHAF1, SDHAF2, SDHB, SDHC, SDHD, SEC23A, SEC23B, SEC24D, SELENON, SEMA3E, SEPSECS, SEPTIN9, SERPINA1, SERPIND1, SERPINF2, SERPING1, SERPINH1, SERPINI1, SETBP1, SETX, SF3B4, SFTPA2, SFTPB, SFTPC, SGCA, SGCB, SGCD, SGCE, SGCG, SGO1, SGSH, SH3BP2, SH3PXD2B, SH3TC2, SHH, SHOC2, SHOX, SI, SIGMAR1, SIK1, SIL1, SIX1, SIX6, SKI, SKIC2, SKIC3, SLC10A2, SLC11A2, SLC12A1, SLC12A3, SLC12A6, SLC13A5, SLC16A1, SLC17A5, SLC17A8, SLC17A9, SLC19A2, SLC19A3, SLC1A1, SLC20A2, SLC22A12, SLC22A5, SLC24A4, SLC25A1, SLC25A12, SLC25A13, SLC25A15, SLC25A19, SLC25A20, SLC25A22, SLC25A38, SLC25A4, SLC26A1, SLC26A2, SLC26A3, SLC26A4, SLC26A5, SLC26A8, SLC29A3, SLC2A1, SLC2A10, SLC2A2, SLC30A10, SLC30A2, SLC33A1, SLC34A1, SLC34A2, SLC34A3, SLC35A3, SLC35C1, SLC35D1, SLC36A2, SLC37A4, SLC38A8, SLC39A13, SLC39A4, SLC39A5, SLC46A1, SLC4A1, SLC4A11, SLC4A4, SLC52A2, SLC52A3, SLC5A1, SLC5A5, SLC6A1, SLC6A17, SLC6A19, SLC6A20, SLC6A3, SLC7A14, SLC7A7, SLC9A1, SLCO2A1, SLURP1, SMAD3, SMAD4, SMAD6, SMAD9, SMARCA2, SMARCA4, SMARCAL1, SMARCB1, SMARCE1, SMC3, SMN1, SMOC1, SMPD1, SNCA, SNCB, SNIP1, SNRNP200, SNRPE, SNTA1, SNX10, SOS1, SOST, SOX10, SOX11, SOX17, SOX18, SOX2, SOX9, SPAG1, SPAST, SPATA16, SPECC1L, SPEG, SPG11, SPG21, SPINK1, SPRED1, SPRTN, SPRY4, SPTA1, SPTBN2, SPTLC1, SPTLC2, SQSTM1, SRD5A2, SRD5A3, SRGAP1, SRP72, ST14, ST3GAL3, ST3GAL5, STAC3, STAMBP, STAR, STAT1, STAT3, STIL, STIM1, STING1, STK11, STRA6, STT3A, STUB1, STX11, STX1B, STXBP1, SUCLA2, SUCLG1, SUFU, SUGCT, SUMF1, SUOX, SYNE1, SYNE2, SYNGAP1, SYNJ1, SYT14, SYT2, TAB2, TACR3, TACSTD2, TAF2, TALDO1, TAP1, TARDBP, TARS2, TAT, TBC1D24, TBK1, TBL1XR1, TBX1, TBX18, TBX19, TBX3, TBX4, TBX5, TBXAS1, TBXT, TCAP, TCF12, TCF4, TCIRG1, TCOF1, TCTN3, TEAD1, TECR, TECTA, TEK, TERT, TF, TFAP2A, TFAP2B, TFG, TG, TGDS, TGFB1, TGFB2, TGFB3, TGFBI, TGFBR1, TGFBR2, TGIF1, TGM1, TGM5, TGM6, TH, THAP1, THOC6, THRA, THRB, TIMP3, TK2, TLL1, TMC1, TMEM127, TMEM138, TMEM165, TMEM216, TMEM231, TMEM240, TMEM43, TMEM67, TMEM98, TMIE, TMPRSS3, TMPRSS6, TNC, TNFRSF11B, TNFRSF1A, TNFSF11, TNNI2, TNNI3, TNNI3K, TNNT2, TNNT3, TNPO3, TNXB, TOR1A, TP53, TP63, TPI1, TPK1, TPM1, TPM2, TPMT, TPO, TPP1, TRAPPC11, TRDN, TREM2, TREX1, TRIM2, TRIM32, TRIM37, TRIP11, TRMU, TRNT1, TRPA1, TRPC3, TRPM4, TRPM6, TRPS1, TRPV3, TRPV4, TSC1, TSC2, TSEN2, TSEN54, TSFM, TSHB, TSHR, TSPAN12, TTC21B, TTC7A, TTC8, TTI2, TTLL5, TTN, TTPA, TTR, TUBA1A, TUBA4A, TUBB, TUBB1, TUBB2A, TUBB2B, TUBB3, TUBB4A, TUBG1, TUBGCP6, TULP1, TWIST1, TWIST2, TYR, TYROBP, TYRP1, UBE2T, UBE3B, UBIAD1, UBR1, UCHL1, UFSP2, UGT1A1, UMOD, UMPS, UNC119, UNC45B, UNG, UPB1, UQCC3, UQCRC2, UQCRQ, UROC1, UROD, UROS, USB1, USH1C, USH1G, USH2A, VAPB, VARS2, VAX1, VCP, VDR, VHL, VIM, VIPAS39, VKORC1, VLDLR, VPS13A, VPS13B, VPS33B, VPS35, VPS37A, VPS53, VRK1, VSX1, VWF, WASHC4, WASHC5, WDPCP, WDR11, WDR19, WDR35, WDR62, WDR73, WDR81, WFS1, WNK4, WNT1, WNT10A, WNT10B, WNT4, WNT5A, WNT7A, WRAP53, WRN, WT1, WWOX, XDH, XPA, XPC, XPNPEP3, XPR1, XYLT1, YARS1, YARS2, ZAP70, ZBTB16, ZBTB18, ZBTB20, ZBTB24, ZBTB42, ZEB2, ZFPM2, ZFYVE27, ZIC2, ZMPSTE24, ZMYND11, ZNF335, ZNF408, ZNF469, ZNF513, ZNF644, ZSWIM6
Column: 41598_2017_8902_MOESM2_ESM.xls-Supplementary_Table_1-Gene
Caption: collected the information of missense mutations from the Online Mendelian Inheritance of Man (OMIM) database**1**  Supplementary Table 1

Genes (115): ABCC6, ACVRL1, ADAR, ANKRD11, APC, ATP2C1, BDNF, CDKN1B, CDKN1C, CHD2, CHD7, CHEK2, COL3A1, COL4A1, COL5A1, COL5A2, CREBBP, CSF1R, CTLA4, DEPDC5, DYNC1H1, DYRK1A, EFTUD2, EHMT1, FGF10, FGFR2, FOXC2, FOXL2, FOXP1, FOXP2, GATA2, GATA3, GATA4, GATA6, GDF5, GDF6, GLI3, GRN, HOXD13, IRF6, ITPR1, JAG1, KCNQ2, KLF1, KMT2D, KRIT1, KRT5, LMNA, LMX1B, MEF2C, MFAP5, MNX1, MSH6, MYBPC3, MYCN, MYH9, NCSTN, NF1, NFIX, NFKB2, NIPBL, NKX2-1, NKX2-5, NR2F1, NSD1, OPA1, PARN, PAX9, PITX1, PRKAR1A, PRPF31, PRRT2, PTCH1, PTHLH, REEP1, RNF125, RPS19, RPS28, RPS29, RPSA, RUNX1, RUNX2, RYR1, SALL4, SATB2, SCN1A, SERPING1, SF3B4, SHOX, SLC20A2, SLC33A1, SLC6A20, SOX10, SOX2, SOX9, SPAST, SPRED1, STK11, STX1B, STXBP1, TAB2, TBK1, TBX3, TBX5, TCF4, TCOF1, TERT, TNNI3, TRPS1, TRPV4, TSPAN12, TWIST1, ZEB2, ZIC2, ZMYND11
Column: 41598_2017_8902_MOESM3_ESM.xls-HI-Gene
Caption: Man (OMIM) database19 and published literature and associated them with phenotypes. A total of **2**  Supplementary Table 2

Genes (133): AFG3L2, ALDH18A1, ALX4, ANKH, ATL1, ATL3, ATM, ATR, AVP, BEST1, BMPR1B, CACNA1A, CASR, CAV3, CBL, CDC73, CEBPA, CETP, CHMP2B, CLCN1, COCH, COL2A1, COL4A3, COL7A1, COMP, COPA, CPT1C, CRYAB, DEAF1, DNM1, DNM1L, EFHC1, EGR2, EHHADH, ETV6, FAS, FBN1, FGFR1, FXYD2, GH1, GJA1, GJB2, GJB3, GJB6, GLI2, GNAI3, GNB4, HCN4, HNF1B, IRF6, ITGB3, ITPR1, KCNA1, KCNB1, KCNC1, KCNC3, KCND3, KCNH2, KCNJ2, KCNQ1, KCNQ4, KIF1A, KIF2A, KIF5A, KIF5C, KIT, KLHL7, KRT12, KRT14, KRT16, KRT3, KRT6C, KRT74, KRT9, LBR, MATN3, MITF, MLH1, MYH11, MYH7, NALCN, NIPA1, NKX2-5, NOBOX, NR5A1, PACS1, PAX3, PAX6, PDE4D, PDX1, PITX2, PMP22, POU4F3, PPARG, PPP2R1A, PPP2R5D, PRNP, PROKR2, PSTPIP1, PTPN11, RBP4, SCN2A, SCN3B, SCN5A, SFTPC, SHH, SLC25A4, SLC30A2, SMARCA2, SOST, SPTLC1, STAT1, STAT3, SYNE1, SYT2, TBX18, TECTA, THRA, THRB, TNNI3K, TP63, TPM2, TUBA4A, TUBB4A, TUBG1, UMOD, VAPB, VWF, WNT4, WT1, ZBTB20, ZFYVE27, ZNF408
Column: 41598_2017_8902_MOESM3_ESM.xls-DN-Gene
Caption: Man (OMIM) database19 and published literature and associated them with phenotypes. A total of **2**  Supplementary Table 2

Genes (117): ABCC8, ABCC9, ACVR1, ADCY5, ADGRE2, AFF4, AKT3, ATP1A2, ATP1A3, ATP2A2, BSCL2, C3, CACNA1A, CACNA1B, CACNA1D, CAPN5, CARD11, CARD14, CASR, CCDC88C, CCND2, CDKN1C, CHRNA2, CXCR4, DYRK1B, F12, F2, FGF23, FGFR1, FGFR2, FGFR3, FUS, GATA6, GCK, GDF5, GFAP, GJA1, GJB6, GLUD1, GNA11, GP1BA, GRIN2B, GUCY2C, HSPB1, IFIH1, IFITM5, KCND3, KCNH1, KCNJ11, KCNJ2, KCNQ1, KCNT1, KIT, KITLG, KRAS, LHCGR, LMNA, LRRK2, NFKBIA, NLRC4, NLRP1, NLRP3, NPPA, NPR2, NRAS, ORAI1, PDE3A, PDGFRB, PIEZO1, PIEZO2, PIK3CD, PLCG2, PRKG1, PRLR, PRSS1, PSEN1, PTCH1, PTDSS1, PTH1R, PTPN11, RAF1, RET, RHBDF2, RIT1, RNF170, RYR2, SCN10A, SCN11A, SCN1A, SCN2A, SCN4A, SCN5A, SCN8A, SCN9A, SCNN1A, SCNN1B, SCNN1G, SNCA, SNTA1, SOS1, STAT1, STAT3, STIM1, STING1, TEK, TNNI2, TNNT3, TNXB, TP63, TPM2, TRPA1, TRPC3, TRPM4, TRPV3, TRPV4, VPS35, WNK4
Column: 41598_2017_8902_MOESM3_ESM.xls-GF-Gene
Caption: Man (OMIM) database19 and published literature and associated them with phenotypes. A total of **2**  Supplementary Table 2

Paper: PMC5561164
